Paper: PMC9094053
Source: Rummagene, which extracts columns of genes from supplementary tables. Genes are given as human symbols even where the study used another organism, and not in the table's order.

Column: cdr-3-48.nxml--CDKs
Caption: the G2 phase. Finally, mitosis is under the control of CDK1-CycB and CDK11-CycL complexes [**Table 1**]  Most extensively studied CDKs and their known physiological rolesCDK1CDK2Cyclin E1, E2CDK3CDK4CDK5CDK6CDK7CDK8CDK9Cyclin KCDK10CDK11
Genes (10): CDK10 CDK8 CDK7 CDK6 CDK4 CDK3 CDK9 CDK2 CDK1 CDK5
